Source: Rummagene, which extracts columns of genes from supplementary tables. Genes are given as human symbols even where the study used another organism, and not in the table's order.

Genes (10): CSF3R MYD88 PDGFRA JAK3 SF3B1 ETV6 IDH1 PTPN11 TP53 BRAF
Column: CCR3-11-e6801-s001.doc-0-ASXL1
Caption: and CALR mutation, we also retrospectively studied the mutational status of 51 genes (Table **S1**)  Table S1  Click here for additional data file

Genes (9): JAK2 CEBPA TET2 GATA2 SETD2 MPL PAX5 BIRC3 PTEN
Column: CCR3-11-e6801-s001.doc-0-ETNK1
Caption: and CALR mutation, we also retrospectively studied the mutational status of 51 genes (Table **S1**)  Table S1  Click here for additional data file

Genes (9): SETBP1 BCORL1 STAG2 JAK1 ZRSR2 CDKN2A NRAS PIGA FLT3
Column: CCR3-11-e6801-s001.doc-0-KRAS
Caption: and CALR mutation, we also retrospectively studied the mutational status of 51 genes (Table **S1**)  Table S1  Click here for additional data file

Genes (9): WT1 DNMT3A IL7R NPM1 FBXW7 PHF6 BCOR SRSF2 CBL
Column: CCR3-11-e6801-s001.doc-0-RUNX1
Caption: and CALR mutation, we also retrospectively studied the mutational status of 51 genes (Table **S1**)  Table S1  Click here for additional data file

Genes (9): NOTCH1 EZH2 CALR KIT IDH2 PDGFRB CSMD1 U2AF1 SH2B3
Column: CCR3-11-e6801-s001.doc-0-ASXL2
Caption: and CALR mutation, we also retrospectively studied the mutational status of 51 genes (Table **S1**)  Table S1  Click here for additional data file

Paper: PMC9871410
